Paper: PMC7082927
Source: Rummagene, which extracts columns of genes from supplementary tables. Genes are given as human symbols even where the study used another organism, and not in the table's order.

Column: fendo-11-00102.nxml--Unnamed_0
Caption: syndromes. A minority of sporadic MTC are caused by H-, K-, and N-RAS mutations (**Table 1**)  Distribution and frequency of known somatic mutations in different histotypes of thyroid cancerAKTBRAFDICER1EIF1AXHRASKRASNRASPAX8-PPARγPI3KCAPTENRETRET/PTCSWI/SNFTERT promoterTP53TSHR
Genes (11): KRAS, NRAS, HRAS, TSHR, BRAF, RET, EIF1AX, PTEN, TP53, DICER1, AKT1
